Paper: PMC12484550
Source: Rummagene, which extracts columns of genes from supplementary tables. Genes are given as human symbols even where the study used another organism, and not in the table's order.

Column: 44276_2025_177_MOESM13_ESM.xlsx-S4_DEGs-gene
Genes (515): HPSE2, SLC22A7, OR7A17, COL20A1, SPTB, MYT1L, PPEF2, SLC3A1, SLCO1A2, USP6, FREM3, NPIPB5, ANKLE1, FCRL2, SPON1, ZNF676, TFCP2L1, CDH12, TUNAR, TSPAN12, B3GAT2, PCDHGA8, HNF4A, KLK14, CPM, IKBIP, PSD2, TCERG1L, PGR, STBD1, MYH2, NEGR1, NECAB2, B3GNT7, HOXA13, SHD, TMEM215, FER1L5, SYT2, CCDC177, PRMT8, STAC, SERPINA3, ECE2, CTSE, MUC4, OR12D1, KCNU1, MRC1, PLAU, CYP4X1, VWA5B2, OR2L5, WIPF3, LPAR4, PPP2R2C, OR52H1, CACNA1S, LHFPL3, DOK6, EPHA8, HAND2, FGF5, CBLN4, SYCP3, IPCEF1, FAM90A24, C6orf132, TTLL8, HAVCR1, TENT5C, DMRTC2, NDNF, KCNH5, IGF2, DIO2, TRPV5, CEMIP, RPE65, PTPRR, SSTR1, ATP2A3, EMX2, KCNJ3, CHODL, SOD3, SEC14L3, WNT16, POTEC, C1QL2, GSG1, OR52K2, TACR3, AHRR, NPC2, OR1A1, CHRNA2, AHR, UCP3, LIN28A, SLC35F4, OR4D1, COL25A1, GLS2, RBM46, CYP2C9, GLRA2, HMGCLL1, RAET1E, GABRP, LOXHD1, FRZB, HTR3B, CRYGS, KCNG4, C3orf22, DIO1, TENM1, CPLX3, STYK1, ACOT11, POTEM, SPATA31A6, DOC2B, LUM, F8A3, DAO, FLG, ARSF, FGF17, RIMBP3C, DPP10, PLA2G2D, C4orf50, SYTL1, BSND, FAM163A, OR1D2, RAB33A, CAV1, CALB2, POTEI, SCRG1, CAT, HTR1A, BAMBI, GBP5, ASB18, C15orf62, DMKN, LYPD8, PSG6, ERP27, EMILIN3, SDR42E1, FYB2, PON1, CYP4B1, PRAMEF10, MASP2, EPN3, SOWAHA, KHDRBS2, GOLGA8F, KSR2, CFHR2, TRIM54, MUC2, KRTAP5-11, PRODH, MFAP4, TMEM132D, KNDC1, TMEM74, SERTAD4, DUOX1, HCRTR1, SLC1A2, TMEM163, GPR17, LPA, PRAMEF12, CYP4A11, SERTM1, H3C12, SLC6A11, ZNF99, C8orf74, HEPN1, RAB6D, MYOCD, NMU, CYP4Z1, SLC35F3, CALN1, RGS20, PPP3R2, SYT15, KCNA4, PRSS23, IFNW1, NANOG, CCDC175, SH3BGR, OR2T11, RNF183, NPIPB8, GRM4, SYT10, ACSM2A, EPHA6, POM121L2, AMER3, MYPN, ACVR1C, MYBPH, CAVIN3, LHFPL5, TTPA, TRPA1, CAPNS2, CCL24, SERPINA5, KCNIP4, VSIG1, MUC21, TERB1, CMTM5, SPX, SLC34A1, GABRG1, TMEM74B, ZP2, GPR83, CYP3A43, PLN, TMC3, SLC13A5, CCDC33, CHRNB3, GLP2R, PENK, SFTPA2, DSP, GALNTL6, FABP5, RSPO2, RBFOX1, MYL7, SLC17A9, POTEB3, RPH3A, OR5AS1, THSD7B, CDH19, MYOM3, LGR6, ADSS1, TTLL11, FOLR2, ZNF716, MPZ, RGSL1, DLGAP2, CNKSR1, ASIC2, CNGB1, PDE11A, VIP, ABCG8, ZNF492, CAMK2A, ARRDC5, PAX7, PNPLA7, PGLYRP4, CPA3, MYLK3, KLF18, STAR, ANKRD34C, ONECUT3, DHRS9, TSPYL6, SPDYE2, RGS6, RDH16, FRMPD2, ACSM2B, ADGRE1, SP8, CRIPTO3, CLDN11, CCBE1, ALDH1A3, SPATS1, TREM1, STPG4, SIDT1, SHISA6, LRAT, ATP1A4, SLC24A4, GRB7, DUOXA1, KCNE5, GRM6, RP1, AREG, ITIH6, KLK5, NUTM1, MALSU1, ACBD7, TECTB, CSTL1, SLC6A5, COLEC12, EMX1, OR52P1, RAD51AP2, UBQLN3, NLRP2B, CCL28, OPRK1, PPP4R4, DBH, STAB2, ADGRF1, PLA2G2F, CCDC178, C10orf105, FCRL4, SLC30A8, GRIP2, SHOX, BMPER, PCARE, OR14J1, TSGA13, DDX4, TSPY3, PTPRT, RANBP17, FBXO40, CLDN34, DCLK3, STAT4, DLX1, CYP17A1, FREM1, CR2, SPP2, GALNT6, OR9A4, ANKRD30B, ALG1L2, MARCHF10, PTGDR, TFPI, ST6GALNAC5, PGA3, SEZ6L, OR6C4, NANOGP8, UPB1, HRNR, MTUS2, MYOCOS, OR5H14, ATP6V1F, DRD1, CNNM1, TRIM49D1, OR2G6, GLB1L3, TRPM8, PCDHGB4, TEDDM1, TRPM3, CFTR, OR2H1, CCN3, SAXO1, CD96, OR6Y1, CDCP2, C1QL1, SRRM4, KLK7, HS6ST3, OR2T33, CUX2, PCDHGA6, C12orf56, LRIT3, WDR87, CRIP3, FMO2, KIRREL3, CDC42BPG, NLRP2, SCUBE1, PTPN20, PPAT, TRARG1, KCNT1, SRD5A3, GPR149, IL12RB1, DDN, SLC34A3, DBNDD1, FAM153A, TM4SF4, TESPA1, PRKCB, BTC, GSDMC, CACNA1B, FAT2, CLDN25, DOC2A, ALOX12, GOLGA6L4, KCNJ6, ITPRID1, RGS7, HOXB3, IFI44L, EPGN, F13A1, PCDHB6, SLC6A16, CACNA2D3, NPAP1, SOSTDC1, TTLL2, PLA2G4D, CNGB3, SLC5A10, SLC32A1, NXPH4, LEFTY2, PROKR2, PNLDC1, HEATR4, PLEKHG4B, FGFR3, DAPK1, SLC15A1, TDO2, DLL3, MLIP, POU6F2, SLC7A10, CEP295NL, HTATIP2, IGFBP7, IDO1, C11orf21, P2RY4, CERS3, OR52N1, ACY3, ADAMTSL3, OTOF, CNR2, C13orf46, AADACL3, LCN15, UNC5D, GRIN3A, KIF4B, CLEC9A, TCHH, KDELR3, OR52I2, ATP1B4, CYP8B1, IBSP, ZMAT4, MYO18B, RASGRF2, H1-1, XAF1, ANKRD18B, RNF43, KCNB2, USH1C, H4C13, SNTG2, DCAF12L2, ENPP6, TMPRSS3, CALY, CNTN3, SLC22A25, OR2AP1, AIFM3, NT5C1A, COL23A1, OR2AK2, SLC22A2, OR2F1, FAM110D, ETV4, IGFL4, KRT15, LRRC71, SLC6A1, DIO3, RBFOX3, POTED, IL12RB2
